Paper: PMC7762332
Source: Rummagene, which extracts columns of genes from supplementary tables. Genes are given as human symbols even where the study used another organism, and not in the table's order.

Column: diagnostics-10-01061.nxml--Gene
Caption: of 2 variants per index case (Figure 1 and Table 3, Table 4 and **Table 5**)  Previously reported rare variants (AF < 0.001) detected in our cohort; LP/P variants are represented in bold lettersACTN2ANKRD1BRAFCAV3CSRP3GAAKLF10LAMP2LDB3MAP2K1MYBPC3MYH6MYH7MYL2MYO6MYPNPDLIM3PRKAG2SOS1TNNI3TNNT2TPM1TTNVCL
Genes (23): LDB3 MYL2 BRAF TNNT2 SOS1 CAV3 MYH7 PRKAG2 CSRP3 TTN GAA KLF10 ACTN2 MYO6 MYPN MYBPC3 ANKRD1 PDLIM3 LAMP2 MAP2K1 TPM1 VCL MYH6
